Source: Rummagene, which extracts columns of genes from supplementary tables. Genes are given as human symbols even where the study used another organism, and not in the table's order.

Genes (1906): AAMDC, ABCA2, ABCB10, ABCC5, ABCD3, ABHD14B, ABI2, ABL1, ABR, ABRACL, ACAD9, ACADVL, ACCS, ACIN1, ACO1, ACOT2, ACSL4, ACTB, ACTG1, ACTN1, ACTN2, ACTR10, ADAM17, ADAM9, ADAMTSL5, ADAP1, ADAR, ADARB1, ADCK5, ADD3, ADGRG6, ADHFE1, ADNP2, ADRM1, AEBP2, AFF3, AFF4, AFTPH, AGAP1, AGAP3, AGO1, AGO2, AGPAT2, AHSA1, AIG1, AK3, AKAP11, AKAP8L, AKT2, AKT3, ALDH3A2, ALG10, ALG10B, ALKBH3, ALLC, ALOX5, AMDHD2, AMER1, AMOTL1, AMZ2, ANAPC13, ANAPC7, ANGEL1, ANK1, ANKEF1, ANKHD1, ANKLE2, ANKMY2, ANKRD13B, ANKRD26, ANKRD30BL, ANKRD36C, ANKRD63, ANKS1B, ANKS6, ANO2, ANP32A, ANP32B, ANP32E, ANXA3, ANXA8, ANXA8L1, AP2A2, AP2B1, AP2M1, AP3M2, AP4E1, APC2, APLP2, APRT, ARAP2, ARC, ARF5, ARFGAP2, ARHGAP12, ARHGAP27, ARHGAP32, ARHGAP39, ARHGAP5, ARHGEF10, ARHGEF11, ARHGEF17, ARHGEF18, ARHGEF28, ARHGEF4, ARID3B, ARL1, ARL3, ARL6IP6, ARMH4, ARNT2, ARPC1B, ARPC4, ARPC5L, ARRDC1, ARRDC2, ARRDC4, ARSA, ARSB, ART1, ASAP1, ASB1, ASB2, ASH1L, ASPNAT, ASPSCR1, ATAD2, ATF3, ATG101, ATG12, ATG16L1, ATG4B, ATP11B, ATP2A2, ATP4A, ATP5F1D, ATP5MC1, ATP5ME, ATP5MJ, ATP5MK, ATP5PD, ATP5PF, ATP6V0A1, ATP6V0A2, ATP6V0D1, ATP6V1C1, ATP6V1G1, ATP8B1, ATRN, ATXN2L, ATXN7L3, AUH, AUNIP, AURKAIP1, AVPI1, AXL, AZIN1, B3GALNT2, B3GNT4, B4GALT1, B4GALT3, B4GALT7, BAGE, BAIAP2, BAMBI, BBLN, BCAS4, BCDIN3D, BCKDHA, BCKDK, BCL2L11, BCL7C, BCOR, BHLHA9, BHLHE40, BICD2, BICDL1, BICRA, BIRC3, BLMH, BMI1, BMPR2, BNIP2, BOD1, BORCS6, BPNT2, BPTF, BRAF, BRAP, BRD4, BRK1, BRWD1, BTBD2, BTBD9, BTG1, BTRC, BZW1, C12orf57, C14orf132, C16orf82, C17orf67, C19orf73, C1D, C1QL4, C21orf91, C2CD5, C2orf15, C2orf42, C5, C6orf62, C8orf33, C8orf82, C9orf43, C9orf72, CAAP1, CABLES2, CACNA1H, CACNB2, CACTIN, CACUL1, CALB2, CALM1, CALM2, CAMSAP1, CAMTA1, CAMTA2, CAND1, CAPN12, CAPRIN1, CARD10, CARM1, CARNMT1, CARTPT, CASD1, CASP7, CAV1, CAV3, CAVIN1, CBARP, CBFB, CBLN1, CBX2, CBX3, CBX7, CBX8, CCDC106, CCDC125, CCDC200, CCDC42, CCDC57, CCDC59, CCDC61, CCDC8, CCDC85C, CCDC92, CCDC97, CCM2, CCM2L, CCND3, CCNG2, CCNI, CCNK, CCNT1, CCSAP, CCSER2, CCT4, CCT8L2, CD151, CD164, CD59, CD63, CD83, CDADC1, CDC26, CDC27, CDC42BPG, CDC42EP1, CDCA4, CDH2, CDH23, CDK14, CDK17, CDK4, CDKN1A, CDKN2AIP, CDON, CDV3, CEACAM5, CEBPB, CEBPD, CECR2, CELSR1, CENPW, CEP131, CEP170B, CEP68, CEP89, CERS6, CFAP126, CFAP298, CFAP70, CFD, CHAMP1, CHCHD7, CHD1L, CHD7, CHD9, CHIC2, CHLSN, CHMP6, CHRAC1, CHRNA7, CHST12, CHST14, CHST15, CIAO3, CIB1, CIMIP2C, CIPC, CIRBP, CISD3, CKB, CKMT1A, CKS2, CLCN7, CLDND1, CLIP4, CLP1, CLPX, CLTC, CLUH, CMAS, CMC2, CMC4, CMIP, CMTM6, CMTM7, CNNM3, CNNM4, CNOT11, CNOT3, CNOT4, CNOT9, CNTNAP2, COG1, COIL, COL1A1, COL22A1, COL23A1, COL6A3, COL6A5, COLEC11, COPS7B, CORO1C, CORO2B, COX20, COX5A, COX5B, COXFA4, COXFA4L2, CPEB1, CPLX2, CPNE7, CPNE8, CPOX, CPPED1, CPSF1, CPSF3, CPXCR1, CREB1, CREB3L1, CREB3L2, CREBL2, CRELD2, CRKL, CRY2, CSAD, CSK, CSNK1G1, CSNK1G3, CSTF3, CTBP1, CTBP2, CTC1, CTDSP1, CTDSP2, CTDSPL, CTNNB1, CTSC, CTTN, CUL2, CUL3, CUL4B, CWH43, CXCL16, CYFIP1, CYLD, CYP1B1, CYP20A1, CYP4F11, CYP51A1, CYRIB, DAP, DAPK1, DBF4B, DBP, DCAF10, DCAF11, DCAF12L1, DCAF7, DCBLD1, DCLK1, DCTN1, DCUN1D4, DCXR, DDX5, DDX59, DEDD, DEDD2, DEFB107A, DEFB109B, DEFB115, DEGS1, DENND1A, DENND2C, DENND4A, DENND4C, DENR, DGKD, DGKH, DGKZ, DHODH, DHRS13, DHRS9, DHX35, DIAPH1, DIDO1, DIP2C, DIPK2A, DKKL1, DLC1, DLG2, DLG4, DLGAP3, DLGAP5, DLX2, DLX4, DMAC2L, DMRTA2, DMXL1, DNAAF2, DNAAF9, DNAJA1, DNAJC11, DNLZ, DNPEP, DONSON, DOP1A, DOT1L, DPF1, DPH1, DPY19L1, DPYD, DPYSL3, DRAP1, DRC8, DRC9, DSE, DSTYK, DTD1, DTNB, DTWD1, DUSP14, DUSP23, DUSP28, DUSP5, DUSP6, DUSP9, DVL2, DYNC1LI2, DYNC2I1, DYRK1A, DYRK2, DYRK3, E2F6, EAPP, EBLN2, EDA2R, EDC4, EDEM1, EEF1A1, EEF1AKMT2, EEF2K, EEF2KMT, EEIG1, EEPD1, EFCAB11, EFEMP2, EFNA3, EFR3A, EGLN1, EGLN2, EGR1, EHBP1, EHD1, EHD2, EHMT1, EID2, EIF1B, EIF3A, EIF3B, EIF4E2, EIF5, EIF5A, ELAPOR2, ELK4, ELOC, ELOVL4, ELP5, EMB, EMC9, EML1, EML4, EN1, ENAH, ENOPH1, ENSA, ENTPD6, EPAS1, EPB41L2, EPHA3, EPHA6, EPN2, ERBB2, ERBIN, ERCC6L, ERCC6L2, ERF, ERICH1, ERLIN1, ERLIN2, ERN2, ESPNL, ETV4, EXD3, EXOC3, EXOC6, EYA4, EZH2, FAAP100, FAF1, FAM117B, FAM120AOS, FAM135B, FAM13A, FAM161A, FAM174C, FAM184A, FAM20B, FAM20C, FAM222A, FAM227A, FAM234A, FAM241B, FAM3C, FAM86B1, FAM86B2, FAM90A10, FAM90A7, FAN1, FANCA, FANCC, FARP1, FARP2, FARSB, FAT2, FBL, FBRS, FBXL4, FBXL6, FBXL8, FBXO10, FBXO11, FBXO17, FBXO46, FBXW11, FBXW5, FBXW8, FCGR2A, FCHSD1, FCHSD2, FDX1, FGFR2, FGFR3, FHIP1B, FHIP2A, FIGNL1, FIGNL2, FJX1, FKBP5, FLNA, FLOT1, FMN2, FMNL2, FNDC3A, FNIP1, FNTA, FOSL2, FOXA1, FOXA2, FOXA3, FOXD1, FOXD4L4, FOXD4L5, FOXI3, FOXJ2, FOXK1, FOXN2, FOXO1, FRG1, FRG2, FRG2B, FRMD3, FRMD4A, FRS3, FUS, FXYD7, FZD1, G6PC3, GABARAP, GABPB1, GABRB3, GABRQ, GADD45B, GAGE2A, GAGE2B, GALC, GALNT11, GALNT2, GALP, GAN, GAREM1, GARIN2, GARRE1, GATC, GBE1, GBX2, GCLM, GCNT1, GCSH, GDE1, GDNF, GET4, GFI1, GFUS, GGNBP2, GGPS1, GGT7, GJC1, GKAP1, GLDC, GLI1, GLIS2, GLRX3, GM2A, GMCL1, GNAQ, GNB5, GNPNAT1, GNS, GOLGA8F, GOLGA8R, GOLM2, GOLT1A, GORASP2, GOT1, GP6, GPAT3, GPC1, GPHN, GPI, GPR107, GPR108, GPR137B, GPR157, GPR37L1, GPRIN1, GPX4, GRAP, GRAPL, GREB1, GRHPR, GRIK4, GRINA, GSDMA, GSE1, GSK3A, GSN, GSPT1, GTF2B, GTF2E2, GTF2H4, GTF2IRD2, GTF3C2, GTPBP10, GUCD1, GUK1, GXYLT1, H6PD, HABP4, HACD1, HADHB, HAX1, HBA2, HBP1, HCN1, HDGFL3, HDX, HECTD2, HERPUD1, HES1, HEXIM1, HEY1, HEY2, HFM1, HGH1, HGSNAT, HHAT, HIBADH, HIP1R, HIVEP1, HLF, HM13, HMGN1, HMGN2, HMOX2, HNRNPAB, HNRNPD, HNRNPF, HNRNPL, HNRNPLL, HNRNPUL1, HOXA13, HOXB9, HP1BP3, HRH1, HROB, HS6ST1, HSD17B3, HSD17B4, HSDL1, HSP90AA1, HSP90AB1, HSPA4, HSPB1, HTR3E, HYAL2, ICAM1, ICE1, ICOSLG, IDS, IER5, IER5L, IFNAR2, IFNGR2, IFT122, IFT140, IFT88, IGF2BP3, IGF2R, IGFBP1, IGFBP5, IGSF11, IL11RA, IL1R1, IL7, IMPACT, INF2, ING2, ING5, INIP, INO80, INO80E, INTS1, INTS10, INTS4, IPO13, IPPK, IQSEC1, IQUB, IREB2, IRF2BP2, ISL2, ISOC2, ITGA2, ITGB1, ITGB8, ITGBL1, ITM2C, ITPK1, ITPKA, IZUMO1, IZUMO3, JAGN1, JAK1, JARID2, JMJD1C, JOSD1, JRK, KAT7, KBTBD11, KBTBD2, KBTBD6, KCNA2, KCNC3, KCNF1, KCNH1, KCNJ3, KCNK1, KCNK13, KCNK9, KCNMB4, KCNN1, KCTD11, KCTD13, KDELR3, KDM2A, KDM3A, KDM6B, KEAP1, KHK, KIAA0513, KIAA0753, KIF13B, KIF16B, KIF22, KIF26A, KIF5C, KIFC3, KLC2, KLF10, KLF11, KLF12, KLF13, KLF16, KLF3, KLF6, KLF9, KLHL13, KLHL15, KLHL22, KLHL29, KLHL42, KLHL5, KLHL8, KMT2A, KMT2B, KMT2C, KMT2D, KMT5B, KPNA1, KPNA2, KRAS, KREMEN1, KRT8, KRTAP4-9, KRTDAP, KSR1, LACTB, LAMC1, LAMP1, LARGE1, LASP1, LBH, LCLAT1, LCMT1, LCOR, LDHAL6B, LDLRAD3, LENG1, LGALS3, LGALS8, LIFR, LIG3, LINGO1, LINGO2, LIPT1, LMBR1, LMF1, LMNA, LMTK2, LNP1, LOC102724594, LOC730098, LONP2, LOXL2, LPIN1, LRATD2, LRFN3, LRFN4, LRIF1, LRP3, LRP6, LRRC27, LRRC37A3, LRRC37B, LRRC42, LRRC75A, LRWD1, LSM14B, LSM8, LSS, LTA4H, LTBP2, LTBP4, LUC7L3, LYN, LYPD3, LYRM4, LYRM9, LYSMD2, LYSMD3, MACIR, MAD2L2, MAFK, MALSU1, MAMDC2, MAN2A1, MAN2A2, MAP1LC3B, MAP2, MAP2K4, MAP3K1, MAP3K6, MAPK1, MAPK1IP1L, MAPK6, MAPK8, MAPKAPK5, MAPT, MARK3, MASTL, MATR3, MAZ, MBLAC2, MBP, MCIDAS, MCM7, MCRIP1, MCRIP2, MDGA1, ME1, MED12L, MED14, MED17, MED22, MED9, MEF2D, MEGF8, METRN, METTL15, METTL16, METTL21A, METTL6, MEX3B, MEX3C, MFAP3L, MFHAS1, MGST3, MIB2, MICA, MICU1, MIDN, MIER2, MIF4GD, MINDY2, MINK1, MINPP1, MKI67, MLLT10, MMAA, MMEL1, MN1, MND1, MNT, MOB1A, MOCS2, MOGS, MOK, MOSPD2, MPC2, MPRIP, MROH5, MRPL10, MRPL11, MRPL40, MRPL51, MRPL55, MRPS2, MRPS25, MRPS5, MRTFA, MSH6, MSL3, MTA3, MTDH, MTFMT, MTIF3, MTX2, MUC12, MUC2, MUC20, MUC3A, MUC5B, MUC6, MXRA7, MYADM, MYL4, MYO10, MYO1C, MYO1D, MYO9A, MYOZ3, N4BP3, NAA11, NAA35, NAB1, NAB2, NACA, NACC2, NAPA, NAT9, NATD1, NBPF10, NCAPH2, NCBP3, NCDN, NCLN, NCOA2, NCOA3, NCOA4, NCOR1, NDUFS3, NDUFV2, NECAB3, NEDD4, NELFB, NEMP2, NEO1, NEURL1B, NFATC1, NFE2L2, NFIB, NFKB2, NFKBID, NGFR, NHERF2, NHS, NID1, NINJ1, NINL, NIPSNAP1, NISCH, NIT1, NKIRAS2, NKTR, NKX1-1, NLK, NME1-NME2, NOD1, NOG, NOL11, NOL4L, NOM1, NOP53, NOP56, NOPCHAP1, NOS1AP, NOSIP, NOTCH2, NOVA1, NOX5, NPAS1, NPDC1, NPEPPS, NPM1, NPM3, NPNT, NPRL3, NPTX1, NR1D1, NR1D2, NR3C1, NR4A2, NRARP, NRBP1, NRXN3, NSFL1C, NSUN2, NT5C2, NTAN1, NTMT1, NTN1, NUCB2, NUCKS1, NUDT14, NUDT4B, NUFIP1, NUMBL, NUP133, NUP188, NUP210, NUP54, NVL, NXPE1, NXT1, ODAD1, ODAD4, OGFOD3, OLFM2, ONECUT1, OR11H12, OR1F1, OR4A47, OR4C46, OR6A2, ORAI1, ORAI2, ORC4, ORC5, OSBPL2, OSBPL8, OTOS, OTUD7A, OTUD7B, P4HB, PABPC1L, PACS1, PAFAH1B3, PAK4, PALD1, PANK2, PANK4, PAQR4, PAQR5, PARD6B, PARP1, PARP11, PARP14, PARP16, PARP6, PARVA, PARVG, PAX5, PAXBP1, PAXIP1, PCBD2, PCLO, PCM1, PDAP1, PDCD10, PDCD2L, PDCD7, PDE3A, PDE4D, PDE4DIP, PDIA6, PDLIM7, PDP1, PDPK1, PDPR, PDSS2, PELI2, PER1, PEX10, PEX13, PEX2, PFKP, PFN2, PGD, PGGHG, PGLS, PGM2, PHETA1, PHF13, PHF14, PHF2, PHF21A, PHIP, PHKB, PHLPP2, PHRF1, PID1, PIGF, PIGG, PIK3R1, PIMREG, PINX1, PIP4K2B, PIP5KL1, PJA1, PJA2, PKMYT1, PKP4, PLA2G15, PLAG1, PLAUR, PLBD2, PLCB4, PLCD1, PLD2, PLEC, PLEKHA2, PLEKHA4, PLEKHG3, PLEKHG6, PLEKHJ1, PLXDC1, PLXDC2, PLXNA1, PMEPA1, PMF1, PMPCA, PMVK, PNKD, PNMA1, PNPLA2, POC1A, PODXL, POFUT1, POLA1, POLA2, POLE, POLG, POLR2A, POLR3F, POM121L12, POMK, POMZP3, POP1, POR, POTEA, PPARGC1B, PPEF2, PPFIA1, PPIB, PPIP5K1, PPM1J, PPME1, PPP1CA, PPP1R13B, PPP1R16A, PPP1R37, PPP1R3E, PPP1R3F, PPP2R3A, PPP2R5A, PPP3CB, PPP3R1, PPP4R3A, PPP4R3B, PPP6R1, PPP6R3, PRAG1, PRDM11, PRDM15, PRDM8, PRELID2, PRIM1, PRKAA1, PRKAG2, PRKAR1A, PRKAR2B, PRKCA, PRKN, PRKRA, PROC, PROS1, PROSER3, PRPF39, PRPF40B, PRR12, PRR14, PRR14L, PRR7, PRRC2B, PRSS12, PRSS16, PRTG, PSEN2, PSMC4, PSMD12, PSMD14, PSPC1, PTBP2, PTBP3, PTCH1, PTGER2, PTGES2, PTMA, PTMS, PTOV1, PTP4A1, PTP4A2, PTPN1, PTPN11, PTPN21, PTPRC, PTPRE, PUF60, PURB, PUS1, PWWP2B, PXN, QRICH1, QSER1, QTMAN, RAB11A, RAB11FIP2, RAB11FIP3, RAB11FIP4, RAB12, RAB1B, RAB33B, RAB34, RAB39A, RAB40C, RAB7A, RAB8A, RABEP1, RABL6, RAD23B, RAI14, RALGDS, RALGPS2, RAMP3, RAN, RANBP9, RAPGEF6, RAPH1, RASA1, RASA4B, RASGEF1A, RASGEF1B, RASSF7, RBBP5, RBFOX2, RBKS, RBM25, RBM38, RBM39, RC3H2, RCE1, RCOR1, REEP2, REEP5, REL, RELB, RELL1, REPIN1, RETREG3, REV1, RFESD, RFK, RFX3, RGL2, RGPD2, RGPD5, RHBDD2, RHNO1, RHOT2, RICTOR, RIN1, RIN2, RIPK1, RLF, RMDN3, RMP64, RNASEH1, RNF112, RNF121, RNF130, RNF144A, RNF145, RNF168, RNF19A, RNF216, RNF24, RNF32, RNFT2, RNH1, ROCK1, ROGDI, ROR2, RPL13A, RPL22, RPL26L1, RPL34, RPLP2, RPP38, RPS2, RPS24, RPS6KB2, RRAGC, RSPH3, RTF2, RUBCNL, RUFY1, RWDD1, RXRA, RYBP, SACK1G, SALL3, SAMD11, SAMD4B, SAMD8, SANBR, SASS6, SCG2, SCN8A, SCO2, SCOC, SCRT1, SDC4, SDCBP, SDHAF1, SEC14L1, SEC24B, SEC61B, SECISBP2, SEH1L, SELENOW, SEMA5A, SEMA6A, SENP5, SENP7, SEPTIN7, SERGEF, SERINC2, SERPINB9, SERTAD1, SERTAD2, SET, SETX, SF1, SFPQ, SFSWAP, SGCA, SGMS2, SGO2, SH2D6, SH3BP5, SH3BP5L, SH3GL3, SH3GLB2, SHKBP1, SHOX, SHOX2, SHROOM1, SHTN1, SIN3B, SIRT1, SIRT3, SIX1, SKIDA1, SKIL, SLC11A2, SLC12A4, SLC17A7, SLC22A31, SLC22A4, SLC23A2, SLC25A25, SLC25A28, SLC25A39, SLC25A4, SLC2A10, SLC2A14, SLC30A6, SLC35A1, SLC35B1, SLC35E1, SLC35E3, SLC35F5, SLC36A1, SLC37A3, SLC39A13, SLC46A3, SLC4A7, SLC51B, SLC52A3, SLC66A1, SLC7A3, SLC8A1, SLC9A8, SLC9D1, SLCO4A1, SLCO4C1, SLF2, SLITRK3, SLX4, SMAD3, SMARCD2, SMARCD3, SMG6, SMIM14, SMIM18, SMIM24, SMPD1, SMURF2, SMYD5, SNAI1, SNAPC2, SNN, SNORC, SNRNP35, SNRNP70, SNRPA1, SNX11, SNX12, SNX16, SNX18, SNX24, SNX27, SNX30, SNX33, SNX8, SOCS2, SOCS3, SOCS4, SOCS5, SOS1, SOWAHC, SOX12, SOX8, SP1, SP3, SP4, SPAAR, SPAG7, SPAG9, SPATA1, SPATA24, SPATA2L, SPDL1, SPECC1, SPIN1, SPIN4, SPMIP3, SPOCK3, SPOPL, SPPL3, SPRED2, SPRR4, SPRY2, SPRY3, SPRYD4, SPTAN1, SPTBN4, SPTSSA, SQSTM1, SRCIN1, SRL, SRRM1, SRSF6, SRXN1, SSBP2, SSH1, SSR3, SSUH2, SSX2IP, ST3GAL5, STAC3, STARD4, STARD7, STARD9, STAT1, STAU1, STAU2, STK10, STK17A, STK3, STMN3, STMP1, STOX2, STRADA, STRN, STX4, STXBP1, SUDS3, SULF1, SULT2B1, SUMO1, SUPT4H1, SUPV3L1, SURF4, SV2B, SVEP1, SYDE2, SYN1, SYN3, SYP, SYT2, TAB2, TACC1, TACC2, TACR2, TAF1C, TAF6, TALDO1, TAOK2, TBC1D16, TBC1D17, TBC1D19, TBC1D22A, TBC1D31, TBC1D9B, TBK1, TBL1X, TBL3, TBX2, TBX3, TCF3, TCF4, TCL1A, TCP11L2, TCTN3, TDRKH, TDRP, TEN1, TENT5A, TET3, TEX13C, TEX14, TEX2, TFAM, TGFB1, TGFBR2, TGIF2LX, THNSL1, THOC6, THRA, THRB, TIAM1, TIGD2, TIMCC, TIMM17A, TIMM22, TIMM50, TIMP1, TINAGL1, TJP1, TLCD3A, TLCD4, TLNRD1, TM9SF4, TMED4, TMED9, TMEM126A, TMEM131, TMEM131L, TMEM132B, TMEM134, TMEM160, TMEM18, TMEM207, TMEM242, TMEM250, TMEM263, TMEM50B, TMEM87B, TMEM91, TMPO, TMSB10, TMT1B, TMX4, TNFAIP3, TNFAIP8, TNFRSF11A, TNFRSF12A, TNIK, TNKS, TNNT1, TNS3, TOLLIP, TOP2B, TOP6BL, TOR1B, TOX4, TP53I11, TP53I13, TP53TG3, TPBG, TPO, TPTE, TRAM1, TRAPPC5, TRAPPC6B, TRIB1, TRIL, TRIM3, TRIM47, TRIM48, TRIM49B, TRIM62, TRIM7, TRIP12, TRPM3, TRRAP, TSC22D3, TSEN34, TSLIG3C, TSN, TSPAN10, TSPAN14, TSPAN17, TSPAN9, TTC3, TTC7A, TTL, TTPAL, TUBA1B, TUBB2A, TUBB4B, TUBB6, TUSC3, TUT7, TVP23C, TXLNA, TXNL4A, TZMP1, UACA, UBA2, UBALD1, UBE2D2, UBE2E3, UBE2I, UBE2Q1, UBE2Q2, UBE2W, UBE3C, UBL3, UBP1, UBTD1, UBTF, UBXN1, UBXN2B, UCHL3, UGCG, UGT2B4, UIMC1, ULBP1, UMAD1, UNC13A, UNC45B, UPF2, UPF3A, UPK3A, UQCC4, UQCC5, UQCC6, USF2, USF3, USP12, USP17L22, USP17L5, USP25, USP3, USP32, USP39, USP42, USP9X, UTP20, UXS1, VASP, VAV2, VAV3, VCF2, VDAC1, VDAC2, VGF, VIPR2, VMA21, VPS13B, VPS13C, VPS26A, VPS28, VPS53, VPS9D1, VTI1B, VWDE, WBP2, WDR25, WDR41, WDR45B, WDR55, WDR59, WDR6, WDR7, WDR74, WEE1, WNT1, WNT11, WNT3, WSB2, WTIP, WWC3, WWOX, YAF2, YAP1, YEATS2, YES1, YIPF5, YPEL2, YTHDF1, YTHDF2, YWHAB, YWHAQ, YY1, ZBTB2, ZBTB20, ZBTB34, ZBTB38, ZBTB39, ZBTB7B, ZC2HC1A, ZC3H14, ZC3H15, ZC3H18, ZC3H4, ZC3HAV1L, ZCCHC2, ZCCHC3, ZCWPW1, ZDHHC16, ZDHHC17, ZDHHC2, ZDHHC7, ZER1, ZFAND3, ZFAND4, ZFHX3, ZFP14, ZFP36, ZFP69B, ZFP90, ZFTRAF1, ZFYVE16, ZFYVE27, ZIC3, ZMIZ1, ZMIZ2, ZMYM4, ZMYND19, ZNF114, ZNF16, ZNF213, ZNF229, ZNF236, ZNF250, ZNF254, ZNF280C, ZNF280D, ZNF285, ZNF3, ZNF322, ZNF331, ZNF335, ZNF33A, ZNF33B, ZNF34, ZNF395, ZNF410, ZNF423, ZNF48, ZNF517, ZNF524, ZNF575, ZNF576, ZNF584, ZNF592, ZNF638, ZNF652, ZNF678, ZNF70, ZNF707, ZNF716, ZNF717, ZNF749, ZNF76, ZNF764, ZNF768, ZNF786, ZNF800, ZNF821, ZNF837, ZNF839, ZNF875, ZNF92, ZNG1E, ZNHIT1, ZNHIT2, ZSCAN5A, ZSWIM6, ZXDA, ZYX
Column: JCMM-23-6193-s002.xlsx-Sheet1-Unnamed_2
Caption: we generated 97.7 million reads, which yielded 4892 binding sites (P < 0.01) (Table **S6**)  Click here for additional data file

Paper: PMC6714142 (part 2 of 2)
